Paper: PMC3778023
Gene lists read by software from the paper's tables and supplementary files (Rummagene). Names were converted to human gene symbols, whatever the organism studied; row order is not kept.

Column: pgen.1003808.s004.docx-0-WTCCC_1
Caption: in WTCCC. Eleven and two proxy SNPs were used in WTCCC and UKRAGG respectively (**Table S2**)  Proxy SNPs used in modelling. a = proxy SNP obtained using 1,000 Genomes CEU population panel [39]; b = proxy SNP obtained using HapMap release 22 CEU population panel [39]; c = proxy SNP obtained using Ricopili (Broad Institute, Boston, USA) from the GWAS meta-analysis of RA risk (http://www.broadinstitute.org/mpg/ricopili/).(DOCX)  Click here for additional data file
Genes (10): AFF3 CCR6 IL2RA IRF5 MACIR PTPN22 REL STAT4 TNFAIP3 TNFRSF14
